Paper: PMC12243141
Source: Rummagene, which extracts columns of genes from supplementary tables. Genes are given as human symbols even where the study used another organism, and not in the table's order.

Column: 12967_2025_Article_6804.nxml-Table_1-Gene
Genes (6): SNAI1, TWIST1, CCN5, COL1A1, ZEB1, ZEB2
